Paper: PMC6328499
Gene lists read by software from the paper's tables and supplementary files (Rummagene). Names were converted to human gene symbols, whatever the organism studied; row order is not kept.

Column: fgene-09-00696.nxml--Symbol
Caption: Univariate Cox regression analysis (UCA) after FDR correction (Supplementary Figure S**2**)  miRNA signature, gene signature, and transcriptomic signaturehsa-mir-532-5pRBM38CXCL2ZIC2MTMR11CAVIN3DLEU1EGLN1TPST1
Genes (7): CAVIN3 CXCL2 EGLN1 MTMR11 RBM38 TPST1 ZIC2

Column: Table_3.docx-0-Symbol
Caption: identified RNAs were independent predictors for CESC prognosis in the non-mutated samples (Supplementary Table **S3**)  MCA of the transcriptomic signature in non-mutated CESC samples  Click here for additional data file
Genes (6): CXCL2 EGLN1 MTMR11 RBM38 TPST1 ZIC2
